Gene lists read by software from the paper's tables and supplementary files (Rummagene). Names were converted to human gene symbols, whatever the organism studied; row order is not kept.

Genes (19): THBS4 LAMA2 TAF1 ACACA ZEB2 MTOR FNDC3B LAMA5 TRIM28 CAB39L MAST4 THBS1 TNXB CHD3 FBN2 STX18 FRMD8 TNS1 ITGB3
Column: 41598_2025_Article_18976.nxml-Table_1-Gene_Names

Genes (9): HBE1 INPP5E LDLRAD4 RIDA NRTN CERS1 CDK14 GBE1 TEKT2
Column: 41598_2025_18976_MOESM1_ESM.docx-0-Gene_Names

Genes (80): ASPM UBR5 THBS1 BRCA2 FBN2 SYNE2 UNC45A MTOR JAG1 TAF1 KCNT1 DYNC2H1 CELSR1 CRYBG3 XIRP2 PDCD11 TACC2 IGFN1 DMD DST LAMA5 CENPF ITGB3 LAMA2 DNAH6 REV3L OTOGL THSD7B EXPH5 ZEB2 CPAP STYXL2 PCLO CPLANE1 LAMB1 GPATCH8 NSD3 VCAN XDH LRP8 PRRC2A USP32 PLCL2 CORIN APOB CHD3 TNS1 FAT3 LRP2 FSIP2 ZFHX3 MAST4 PAPLN TTN FHL2 THBS4 TENM2 PLCH1 ADAM18 HUWE1 ANK3 ACACA ZDBF2 FBN3 CHD7 FBXO38 F8 SUPT6H APC AQR FLG PARG CFAP251 ZMYND8 DNAJC13 RBM6 PLEC TNXB ATRX KMT2C
Column: 41598_2025_18976_MOESM1_ESM.docx-1-Gene_Names

Paper: PMC12480454
